Gene lists read by software from the paper's tables and supplementary files (Rummagene). Names were converted to human gene symbols, whatever the organism studied; row order is not kept.

Genes (89): ABL1, ACE, ADTRP, APBB1IP, BCR, C3, CCR7, CD300A, CD74, CD81, CHGA, CMKLR1, CSF3R, CXCL5, CXCR3, CYP19A1, DAPK2, DNASE1, DOCK11, DPEP1, EDN2, FFAR2, FGR, GAS6, GATA2, GCNT1, HLX, HMOX1, IL10, IL12RB1, IL6R, IRF8, ITGA3, ITGAM, ITGB2, ITGB7, JAK3, LAT2, LCK, LCP1, LEP, LFNG, LGMN, LIMK1, LOXL3, LRP1, MADCAM1, MAPK1, MFNG, MMP14, MSH6, MTUS1, MYH9, MYO1G, NLRP6, PADI2, PDGFB, PDPK1, PIK3CD, PIP5K1C, PLEC, POU2AF1, PREX1, PRKCZ, PTGDS, PTK2B, PTPN6, RAC2, RARA, RARRES2, RIN3, ROR2, SBNO2, SLC12A2, SMPD3, SPHK2, SPNS2, SPON2, SRC, STX4, SYK, THBS1, TICAM1, TRPM2, TRPV4, UMOD, VAV2, WNT5A, ZFPM1
Column: 41598_2025_29123_MOESM5_ESM.xlsx-Immune_cell_function-ENSEMBL; 41598_2025_29123_MOESM5_ESM.xlsx-Immune_cell_function-SYMBOL

Genes (117): ABL1, ACTB, ACTN4, ADAM15, ADAMTS13, ADGRG1, ADTRP, AMBRA1, APBB1IP, ARHGDIG, ARID1B, B4GALNT2, BCR, CARD11, CBFB, CCDC88B, CCR7, CD300A, CD74, CD81, COL13A1, CTTN, DAB2, DAG1, DAPK3, DISC1, DOCK1, DTX1, EBI3, EFNA1, EGR3, EPHB2, EPHB3, GAS6, GCNT1, GLI2, HLX, HSPG2, IL10, IL12RB1, IRAK1, ITGA3, ITGAM, ITGAX, ITGB1BP1, ITGB2, ITGB4, ITGB7, JAK3, KANK1, KIF26B, LAMA5, LCK, LEP, LOXL3, LRFN3, MAD1L1, MADCAM1, MBP, MICALL2, MMP14, MSLN, MYO10, MYO1G, NKAP, NOTCH1, NRARP, P4HB, PDGFB, PDPK1, PIK3R2, PKD1, PLAUR, PLEKHA2, PLXNA1, PLXNA2, PLXNB1, PLXNB2, PREX1, PRKCZ, PRKD2, PTK2B, PTPN6, RAC2, RADIL, RARA, RASAL3, RUNX1, RUNX3, SASH3, SCGB1A1, SCRIB, SEMA4D, SERPINF2, SH2B3, SHH, SIPA1, SLC4A2, SLK, SMARCC1, SOX13, SPINT2, SRC, SRCIN1, STX4, SYK, TEK, THBS1, TNFSF9, TRPV4, TWSG1, UMOD, VWF, WNT5A, ZDHHC2, ZFHX3, ZMIZ1
Column: 41598_2025_29123_MOESM6_ESM.xlsx-Cell_adhesion-ENSEMBL; 41598_2025_29123_MOESM6_ESM.xlsx-Cell_adhesion-SYMBOL

Genes (289): A3GALT2, ABR, ACAP3, ADAM33, ADCY9, ADH5, ADRA2A, AGA, ALLC, ALOX12, AP4E1, APBB1IP, APC2, ARHGAP27, ARHGDIG, ARMC10, ASMTL, ATP10A, ATXN10, B3GAT1, BAIAP2L2, BCOR, BRSK2, BST2, C1S, CA11, CACNA1A, CACNA1H, CACNA1I, CALML5, CANT1, CARMIL2, CARS2, CASZ1, CBARP, CCDC102A, CCDC149, CCDC185, CCN1, CD55, CDH23, CDHR3, CELSR1, CHLSN, CHST1, CLDN15, CLDN3, CLDN4, COA6, COL9A2, CPLANE2, CRACD, CRELD2, CRISPLD2, CRLF2, CRTC1, CSNK1D, CTU1, CYP27A1, CYP4F8, DCHS2, DCSTAMP, DEF6, DGKQ, DIP2C, DNAJB9, DNASE1, DOCK1, DPEP1, DPF1, DPPA5, ECE1, EDN2, ENGASE, ENPEP, EPHB3, ERICH1, FAM168B, FAM180B, FEM1A, FGFBP1, FLI1, FMO5, FOXD2, FOXF2, FOXQ1, FRMD4B, FTCD, FUT3, GABRA5, GALNT18, GATA3, GATA5, GCNT1, GDF7, GGN, GMDS, GNAS, GP9, GPR55, GPR78, GRAMD1B, GRAMD4, GRN, GRSF1, GSE1, GSTO2, GSX2, GUCA1A, GUCY2D, H4C16, HAPLN4, HDAC4, HMCN2, HMX1, HOXA5, HOXB3, HOXC5, HS6ST1, HTRA4, IAH1, IFITM5, IGSF9B, INSR, IRF7, IRS2, IRX4, ISM2, JAK3, KANK1, KBTBD12, KCNH2, KCNT1, KDELR2, KDM4B, KHDC4, KIAA2013, KIF26A, KIF2C, KLHDC7B, KRT18, LAMA2, LANCL2, LEMD3, LHFPL4, LHX2, LILRA5, LIMK1, LIMS2, LMTK1, LMTK3, LRFN1, LRRC24, LRRC72, LSM14A, MACROD1, MAFG, MAPKAPK3, MARVELD2, MICALL2, MID1, MKRN1, MMP21, MMRN2, MPP7, MTPN, MYBPC2, MYH14, MYO15A, MYT1L, N4BP1, NARS2, NDUFB11, NEURL1, NFIB, NKD2, NKX1-1, NLGN2, NLRP6, NOSIP, NOTCH1, NPAS3, NTSR1, NTSR2, PALLD, PARP11, PCDH8, PDE10A, PDE4D, PDGFA, PDGFRL, PGGHG, PHF19, PKP3, PLA2G4F, PRDM1, PRDM16, PRR23E, PTGDR2, PTGR3, RAB11FIP3, RAI1, RAPGEF2, RASA3, RASAL3, RBM24, RBM46, RGPD2, RHBDF1, RHBDF2, RNF220, RPN1, SBNO2, SCARF2, SDHAF1, SEMA6C, SENP7, SF3B1, SH2D3C, SHCBP1L, SHROOM1, SIPA1, SLC12A7, SLC25A10, SLC25A51, SLC35F2, SLC38A8, SLC47A2, SLC4A7, SLC52A2, SLC67A1, SLC7A7, SLC7A8, SLC9A1, SLC9A3, SLCO4A1, SMARCE1, SMG1, SNX3, SOD3, SSB, SYN3, SYNGR2, TAC4, TAPBP, TBATA, TBC1D14, TCF20, TCF3, TEAD3, TFAP2B, TGFB1I1, TIMM13, TIMM29, TJP1, TLE3, TMC3, TMC6, TNFSF9, TNIP2, TNRC18, TNS3, TPPP3, TRABD, TRIM49B, TRMT10A, TSSK6, TTLL8, TULP4, TXNDC5, UNCX, UPF1, USP3, VAV2, VAX1, VIPR2, VWF, WNT7B, YWHAE, ZDHHC8, ZFHX3, ZFP57, ZMIZ1, ZMYM2, ZMYND8, ZNF217, ZNF385A, ZNF564, ZNF707
Column: 41598_2025_29123_MOESM8_ESM.xlsx-SES-CD-ENSEMBL

Genes (288): A3GALT2, ABR, ACAP3, ADAM33, ADCY9, ADH5, ADRA2A, AGA, AHRR, ALLC, ALOX12, AP4E1, APBB1IP, APC2, ARHGAP27, ARHGDIG, ARMC10, ASMTL, ATP10A, ATXN10, B3GAT1, BAIAP2L2, BCOR, BRSK2, BST2, C1S, CA11, CACNA1A, CACNA1H, CACNA1I, CALML5, CANT1, CARMIL2, CARS2, CASZ1, CBARP, CCDC102A, CCDC149, CCDC185, CCN1, CD55, CDH23, CDHR3, CELSR1, CHLSN, CHST1, CLDN15, CLDN3, CLDN4, COA6, COL9A2, CPLANE2, CRACD, CRELD2, CRISPLD2, CRLF2, CRTC1, CSNK1D, CTU1, CYP27A1, CYP4F8, DCHS2, DCSTAMP, DEF6, DGKQ, DIP2C, DNAJB9, DNASE1, DOCK1, DPEP1, DPF1, DPPA5, ECE1, EDN2, ENGASE, ENPEP, EPHB3, ERICH1, FAM168B, FAM180B, FEM1A, FGFBP1, FLI1, FMO5, FOXD2, FOXF2, FOXQ1, FRMD4B, FTCD, FUT3, GABRA5, GALNT18, GATA3, GATA5, GCNT1, GDF7, GGN, GMDS, GNAS, GP9, GPR55, GPR78, GRAMD1B, GRAMD4, GRN, GRSF1, GSE1, GSTO2, GSX2, GUCA1A, GUCY2D, HAPLN4, HDAC4, HMCN2, HMX1, HOXA5, HOXB3, HOXC5, HS6ST1, HTRA4, IAH1, IFITM5, IGSF9B, INSR, IRF7, IRS2, IRX4, ISM2, JAK3, KANK1, KBTBD12, KCNH2, KCNT1, KDELR2, KDM4B, KHDC4, KIAA2013, KIF26A, KIF2C, KLHDC7B, KRT18, LAMA2, LANCL2, LEMD3, LHFPL4, LHX2, LILRA5, LIMK1, LIMS2, LMTK1, LMTK3, LRFN1, LRRC24, LRRC72, LSM14A, MACROD1, MAFG, MAPKAPK3, MARVELD2, MICALL2, MID1, MKRN1, MMP21, MMRN2, MPP7, MTPN, MYBPC2, MYH14, MYO15A, MYT1L, N4BP1, NARS2, NDUFB11, NEURL1, NFIB, NKD2, NKX1-1, NLGN2, NLRP6, NOSIP, NOTCH1, NPAS3, NTSR1, NTSR2, PALLD, PARP11, PCDH8, PDE10A, PDE4D, PDGFA, PDGFRL, PGGHG, PHF19, PKP3, PLA2G4F, PRDM1, PRDM16, PRR23E, PTGDR2, PTGR3, RAB11FIP3, RAI1, RAPGEF2, RASA3, RASAL3, RBM24, RBM46, RGPD2, RHBDF1, RHBDF2, RNF220, RPN1, SBNO2, SCARF2, SDHAF1, SEMA6C, SENP7, SF3B1, SH2D3C, SHCBP1L, SHROOM1, SIPA1, SLC12A7, SLC25A10, SLC25A51, SLC35F2, SLC38A8, SLC47A2, SLC4A7, SLC52A2, SLC67A1, SLC7A7, SLC7A8, SLC9A1, SLC9A3, SLCO4A1, SMARCE1, SMG1, SNX3, SOD3, SSB, SYN3, SYNGR2, TAC4, TAPBP, TBATA, TBC1D14, TCF20, TCF3, TEAD3, TFAP2B, TGFB1I1, TIMM13, TIMM29, TJP1, TLE3, TMC3, TMC6, TNFSF9, TNIP2, TNRC18, TNS3, TPPP3, TRABD, TRIM49B, TRMT10A, TSSK6, TTLL8, TULP4, TXNDC5, UNCX, UPF1, USP3, VAV2, VAX1, VIPR2, VWF, WNT7B, YWHAE, ZDHHC8, ZFHX3, ZFP57, ZMIZ1, ZMYM2, ZMYND8, ZNF217, ZNF385A, ZNF564
Column: 41598_2025_29123_MOESM8_ESM.xlsx-SES-CD-SYMBOL

Genes (227): ABR, ADAM33, ADAMTS2, ADAP1, ADGRD1, ADRA2A, AGAP1, AGAP3, APC2, ARHGAP27, ARHGDIG, ARHGEF1, ARHGEF17, ARHGEF18, ARHGEF3, ARHGEF4, ASMTL, BCL7C, BEGAIN, BRF2, BRINP1, BRSK2, BST2, C6orf132, CACNA1H, CARD11, CASZ1, CCDC102A, CCDC57, CCL25, CD6, CDKL4, CELSR3, CENPB, CGAS, CHAD, CHLSN, CHRNE, CLDN15, CLDN3, CLSTN1, COA6, CRACD, CSF1, CTU1, DAG1, DCAF12L1, DCAF12L2, DEF6, DEFB115, DEGS1, DLGAP2, DNASE1, DPEP1, DPPA5, DRP2, DUSP8, DYNC2I1, EEF1A2, EIF2AK4, ENPEP, ERG, ERICH1, EVI5L, EYA2, FCGBP, FTCD, FXYD3, GABRA5, GADD45B, GAS7, GATA5, GCNT1, GLI4, GLRX3, GMDS, GP9, GPC1, GUCA1A, HADHB, HAPLN4, HDHD3, HIPK4, HLA-DRA, HMX1, HOXC5, HS6ST1, IFT54, IGSF9B, IRF2BPL, IRX3, ITPKA, ITPR2, JAK3, JMY, JPH1, KANK1, KCNH2, KDM4B, KHDC4, KIAA2013, KIF26A, KLHDC4, LAMA2, LANCL2, LCP1, LCT, LEP, LFNG, LIMCH1, LMTK1, LMTK3, LSM14A, MACROD1, MAFG, MAN2B2, MAP3K6, MAPK15, MBL2, MCF2L, MEIS1, MICAL3, MICALL2, MKRN1, MN1, MOV10L1, MPP7, MPST, MTMR9, N4BP1, NABP2, NAV1, NFAT5, NKD2, NLGN2, NOSIP, NPAS3, NR1H2, NR5A1, NRXN1, NUF2, NYX, OSM, OTOP1, PABPC3, PCDH7, PCGF3, PCSK1N, PDGFA, PDK4, PDXDC1, PGGHG, PIK3R2, PKP3, PNLIPRP2, POMC, POTEA, POTEB3, PRELID3B, PRKCZ, PRKDC, PRR23C, PRSS38, PTTG1IP, PWWP3A, RAB11FIP1, RAB11FIP3, RABL6, RASA3, RASAL3, RASGRP4, RBFOX1, RBM14-RBM4, RBM46, RGS12, RGS14, RHBDF2, RNF220, RSPO2, SALL4, SAMM50, SBNO2, SDHAF1, SEPTIN9, SGK1, SH2D3C, SHANK1, SHANK3, SHH, SHTN1, SLC25A10, SLC7A7, SLC9A3, SMG1, SMOC2, SOD3, SOX8, SOX9, SPACA1, SPATA19, SPOCD1, SPTLC1, SRY, TACC1, TAFA5, TBC1D14, TCF3, TEAD3, TFAP2B, TIAM2, TIMM29, TLE3, TMEM250, TMEM38B, TNXB, TP53TG3B, TSSC4, TTLL8, UBA2, USH1C, WAPL, WDR27, WNT7B, ZCCHC14, ZMIZ1, ZNF491, ZNF707
Column: 41598_2025_29123_MOESM10_ESM.xlsx-CDAI-ENSEMBL

Genes (225): ABR, ADAM33, ADAMTS2, ADAP1, ADGRD1, ADRA2A, AGAP1, AGAP3, APC2, ARHGAP27, ARHGDIG, ARHGEF17, ARHGEF18, ARHGEF3, ARHGEF4, ASMTL, BCL7C, BEGAIN, BRF2, BRINP1, BRSK2, BST2, C6orf132, CACNA1H, CARD11, CASZ1, CCDC102A, CCDC57, CCL25, CD6, CDKL4, CELSR3, CENPB, CGAS, CHAD, CHLSN, CHRNE, CLDN15, CLDN3, CLSTN1, COA6, CRACD, CSF1, CTU1, DAG1, DCAF12L1, DCAF12L2, DEF6, DEFB115, DEGS1, DLGAP2, DNASE1, DPEP1, DPPA5, DRP2, DUSP8, DYNC2I1, EEF1A2, EIF2AK4, ENPEP, ERG, ERICH1, EVI5L, EYA2, FCGBP, FTCD, FXYD3, GABRA5, GADD45B, GAS7, GATA5, GCNT1, GLI4, GLRX3, GMDS, GP9, GPC1, GUCA1A, HADHB, HAPLN4, HDHD3, HIPK4, HLA-DRA, HMX1, HOXC5, HS6ST1, IFT54, IGSF9B, IRF2BPL, IRX3, ITPKA, ITPR2, JAK3, JMY, JPH1, KANK1, KCNH2, KDM4B, KHDC4, KIAA2013, KIF26A, KLHDC4, LAMA2, LANCL2, LCP1, LCT, LEP, LFNG, LIMCH1, LMTK1, LMTK3, LSM14A, MACROD1, MAFG, MAN2B2, MAP3K6, MAPK15, MBL2, MCF2L, MEIS1, MICAL3, MICALL2, MKRN1, MN1, MOV10L1, MPP7, MPST, MTMR9, N4BP1, NABP2, NAV1, NFAT5, NKD2, NLGN2, NOSIP, NPAS3, NR1H2, NR5A1, NRXN1, NUF2, NYX, OSM, OTOP1, PABPC3, PCDH7, PCGF3, PCSK1N, PDGFA, PDK4, PDXDC1, PGGHG, PIK3R2, PKP3, PNLIPRP2, POMC, POTEA, POTEB3, PRELID3B, PRKCZ, PRKDC, PRR23C, PRSS38, PTTG1IP, PWWP3A, RAB11FIP1, RAB11FIP3, RABL6, RASA3, RASAL3, RASGRP4, RBFOX1, RBM14-RBM4, RBM46, RGS12, RGS14, RHBDF2, RNF220, RSPO2, SALL4, SAMM50, SBNO2, SDHAF1, SEPTIN9, SGK1, SH2D3C, SHANK1, SHANK3, SHH, SHTN1, SLC25A10, SLC7A7, SLC9A3, SMG1, SMOC2, SOD3, SOX8, SOX9, SPACA1, SPATA19, SPOCD1, SPTLC1, SRY, TACC1, TAFA5, TBC1D14, TCF3, TEAD3, TFAP2B, TIAM2, TIMM29, TLE3, TMEM250, TMEM38B, TNXB, TP53TG3B, TSSC4, TTLL8, UBA2, USH1C, WAPL, WDR27, WNT7B, ZCCHC14, ZMIZ1, ZNF491
Column: 41598_2025_29123_MOESM10_ESM.xlsx-CDAI-SYMBOL

Paper: PMC12827257 (part 2 of 2)
